Gene lists read by software from the paper's tables and supplementary files (Rummagene). Names were converted to human gene symbols, whatever the organism studied; row order is not kept.

Genes (15): GNRH1 CRHBP TSHR PRLR OXT PRL PRLHR CRH DRD2 TRH ESRRG DRD5 ESR2 KISS1 FSHB
Column: v1.xml-Table_3-Unnamed_0

Genes (19): GRID2IP NAT2 GRIN2D GRIA3 GRIN2A GRM1 GRIA4 GRIK3 GRIN2B GRM3 GRIA1 GRM5 GRM7 SLC17A8 SLC17A7 SLC1A2 GRIK1 GRIN3A GRID2
Column: v1.xml-Table_4-Unnamed_0

Genes (8): GABRA1 GABRD GABRG2 GABRG3 SLC32A1 GABRB2 GABRA5 DBI
Column: v1.xml-Table_5-Unnamed_0

Genes (44): ELMO1 SHC3 GRIN2D PRKAR2A PLCL2 ATF2 PLCB4 ITPR3 BHLHE40 ABAT PRKACB EZR GNAI1 CACNA1C PLCD1 GRIN3A CAMK4 NOS1 MAPK3 PRKCH CAMK2D CDH1 PRKCD GRIA1 CREB1 IGF1R PRKCB PLCB3 PLCB1 PRKAR1B ADCY3 PRKG2 AVP GNAQ CREB5 PCLO ADCY1 VIP GRIA3 GRIN2B GRIN2A PPP2R2C PRKCE PER3
Column: v1.xml-Table_6-Unnamed_0

Genes (14): PRMT8 KDM6B MECP2 HDAC1 TET3 KMT2B HDAC5 DNMT3A TET1 KMT2A EHMT1 DNMT3B TMT1A METTL8
Column: v1.xml-Table_7-Unnamed_0

Genes (9): SLC44A2 TYMS PLD4 NAPEPLD PLD1 FOLR2 MMUT MTHFR PLD2
Column: v1.xml-Table_8-Unnamed_0

Paper: PMC7117064
